Gene lists read by software from the paper's tables and supplementary files (Rummagene). Names were converted to human gene symbols, whatever the organism studied; row order is not kept.

Genes (20): CBFA2T3, PRKAR1A, RAD21, MET, CRTC3, DDX6, TSC2, TRIM33, PBX1, NF1, SRGAP3, KTN1, JAK1, RPN1, RAD51B, NR4A3, ERCC3, RHOA, PDE4DIP, CHN1
Column: 12864_2016_2800_MOESM7_ESM.xlsx-Table_S6-Unnamed_7

Genes (9): RUNX1, PDGFRB, HMGA2, TAF15, RET, MECOM, IGH, MAML2, RAF1
Column: 12864_2016_2800_MOESM7_ESM.xlsx-Table_S6-Unnamed_20

Genes (821): ZC3H8, KDM2A, ADH7, FAF1, CFHR3, ENPEP, MBD3, FOCAD, SEC16A, CCDC171, KCNAB1, AOX1, CPNE5, VOPP1, INTS13, SENP7, UBR3, HSBP1L1, BOLL, GBA3, SBF2, TEX46, ARIH1, GABRG2, ABHD12B, CHL1, XCL1, IFT122, CERS6, SLC39A10, GALNT11, FAM227B, FBXO22, VPS8, PRMT2, DYNC1I1, UBA3, ARHGEF28, C1orf21, APOH, UNC13B, FEZ1, ZNF567, SGMS1, GALK2, PRKDC, CAGE1, ZNF224, FAM153A, PRKCE, ELMOD3, NNMT, CDH8, SUGCT, TPT1, SLC4A8, EPB41L4A, FGGY, OR4N4, ZNF711, MCM2, CCDC18, EXOSC7, AMOTL1, PDE4DIP, CACNB1, RAD21, UPRT, WDR44, PRKAR1A, DRC11, OSBPL1A, ISY1-RAB43, ABCA8, ACLY, SCAPER, SVEP1, SYNE1, STK31, PFAS, GLB1L2, ZNF182, DCPS, ATG5, MACF1, IARS1, EPB41L5, CHIT1, TMEM184B, PRKCB, ME1, ZNF383, MVB12B, ERGIC1, CMYA5, TM9SF4, NR2C2, TRIM33, POLR1A, CRISPLD1, RILPL1, CPM, KLRK1, SDS, ZNG1A, INPP4B, SHQ1, E2F5, PPP1R2, LRRTM4, POLI, TOGARAM2, LMO7, RPS23, ATG10, ANXA11, VDAC2, CNTN1, VAV1, VPS53, TMCO5A, ZNF177, TMOD3, DYNC2H1, EFHC2, DOK6, ATL2, SACM1L, PKHD1, NOS1AP, HAUS6, EIPR1, NPHP3, MTMR1, NSMCE2, BAG1, MVD, AGPS, RBM34, CTNNA3, DNAH11, GDA, EP400, CSNK1E, DLGAP2, POPDC3, PAFAH1B1, DDX39B, C6orf58, TAGAP, WASF1, ATP9A, SKP1, CD4, TMEM191B, MAL2, STK24, DLD, SVIL, ELMO1, RNF10, S100PBP, ARHGEF9, SPAG16, DCLRE1C, CHCHD6, FBN2, VCPKMT, HPS5, SLC44A1, COL24A1, ENTREP1, THBS2, MBTPS1, TMEM62, LRIG2, NUSAP1, GTSE1, KIAA0586, ZFPM2, COL21A1, TPTEP2-CSNK1E, RPN1, RGPD1, POU6F2, CDK11A, MRC1, CRTC3, GSE1, CHODL, ADD1, ITM2A, PCGF5, ASB3, PTK2, USO1, AKAP13, KYNU, ACAP2, ABCD1, POLB, MOV10, GPHRB, BIRC2, AMFR, TEX11, KTN1, MFGE8, DROSHA, TMEM117, SPIDR, CCDC51, SNCAIP, POMZP3, PAPSS1, TXNDC5, GNGT1, EPS15L1, LY96, ELP2, SCFD1, AGMO, STAB2, DCTN4, TNC, MUC7, HDAC5, CD200R1L, ANKRD36, BABAM2, MAP3K15, SLC44A5, UBE3B, FANK1, IRF2, DDIAS, NCKAP1, PLXNA1, IPO5, PLCB1, ANKRD36C, PLEKHB2, TPCN2, UHRF2, ITPR2, DCHS2, PKN2, POLR3C, TBC1D19, DNAJC5, PHTF1, NCAPD2, CMC2, UGT2A1, WDR93, NRXN3, MTRFR, RAD50, GSK3B, GLE1, SHANK2, ADGRV1, ECT2, MAD1L1, ISM1, HS6ST1, ACSL4, COA1, ZNF577, ABCA9, EXD2, BROX, ANKRD6, SPATA6L, IFT81, BRD7, NFX1, PABIR3, SRGAP3, PZP, TEX10, YWHAB, RFX7, TJP1, NUCKS1, CD9, MINDY3, SOX6, GRM7, PRIMPOL, SLC9A7, GLMN, FAAH2, LSM7, NUP62CL, FMO4, PLGLB1, XPNPEP1, DVL2, TOMM20, CHRNB4, PLEKHA1, TBC1D8, PABIR2, DLEU7, PTPDC1, NPIPA2, NDUFB9, GINM1, STT3A, AKT3, PTPN18, WDR59, GSDMD, HYDIN, CYP2C18, KLHL18, NMUR2, SELENOP, TCERG1, USP24, NF1, CPS1, TEX14, CDK19, SLC22A10, GNA12, OR56B4, AP3M1, KIFAP3, ZNF638, CLCN5, AP2A2, SLCO1A2, IL20RB, COPS4, INPP1, RSPRY1, SLC19A1, FBXL2, MUCL1, ERCC3, IL40, CHD1, IARS2, CDH5, COL23A1, GIT2, LSS, CYTH3, AOAH, NISCH, MYOM2, WHRN, UTP4, CBX5, PPP2R2C, CHRM3, SEC22B, PRMT9, HLA-DRB4, CASP7, ACSBG1, DISP1, KANK2, CNTNAP2, LCA5L, TSC2, TSEN2, STK36, PLEKHA7, PARP1, FARP2, UVRAG, VRK1, CDCA7L, CHFR, FMN2, HERPUD2, GOLM1, AS3MT, IDS, RNFT2, EXOC4, KIAA0513, ACVR1C, DDX11, CMC1, RGS6, SLC35A3, ARSG, ERI1, ZNF559-ZNF177, AIG1, HMGXB4, ELAPOR2, INTS3, OR4N2, IL10RA, ANKS1B, MMP1, FXR1, PARD3B, ZDHHC15, ITGB3BP, ATP7B, SMC3, DOCK10, RAB3IP, CCR3, ISY1, PDCD4, GALNT17, CSAD, RIGI, THOP1, MAP7D2, DAP3, MTREX, CDYL2, ACACA, NEFL, SULT4A1, UBR2, SLC35E1, SUN1, HYAL4, DAPK3, RAB3GAP2, SPP1, AP1G1, STRN4, NKRF, DGCR6, CASP4, METTL13, GPR75-ASB3, ZNF410, SLC25A31, MCEMP1, ITSN2, TCTN1, EIF3M, CCAR2, SPATA17, CEP152, SUPT6H, NPIPA3, NUMB, HMGB4, MFSD11, PKD1L2, IL7, WDFY3, SPRR2E, RDX, SLC5A12, WDPCP, SHISA5, LCMT1, RSBN1, CENPU, CLEC2D, DAO, TINAG, FERRY3, PBX1, ZNF532, ZNF225, RHBDF1, LANCL3, KLRC4-KLRK1, RNASET2, RNF216, DENND4A, PTPN22, LYRM9, ZBTB17, CDYL, BRD8, KCTD10, CIT, WFDC11, SLX9, ARMH4, COL4A5, CBFA2T3, MPP4, ST6GALNAC3, ARHGAP25, STK32A, PPA2, PFKFB3, PPM1F, ITIH2, TEX9, OSBPL2, TRIM36, TMX3, EIF4G3, CTNNA1, LMNTD1, STK32B, CELF5, NUCB2, ADAM12, FBXO42, SMG1, MEGF11, HOMEZ, CDC42EP3, RHOA, TTC39B, LMX1A, EPRS1, PCNX1, CERKL, NPIPA5, LRRC49, LRRC69, KLKB1, NRXN1, LIPN, CCDC190, ABI3BP, DDX6, LRRC9, SECISBP2, GSDMC, SPAG17, EPHA6, DHRS12, CZIB, MRPS27, TRPA1, ACAD9, CHN1, BRF1, TYW1, DERA, NUDT7, SAP130, UBE2G1, ZMPSTE24, ZDHHC3, HLA-DRB1, SEMA3E, FAM220A, NUP42, GABRA3, NPIPB5, NEGR1, SP140L, HSD17B2, CFAP20DC, DNM3, C17orf67, SH2D1B, TPD52L1, GARRE1, IPO8, GABRR1, XXYLT1, RAD51B, IGSF11, VCP, MACROD2, MSL3, WDR72, TIMMDC1, TRIM55, ARMC9, CFAP144, CDK11B, ZNG1E, PRPF6, NADSYN1, RAB5A, TMEM184C, RFPL3, MED14, ZNF230, TUSC3, ANKRD17, TBC1D32, RABL2B, CCSAP, EXOC6B, PLGLB2, PCCA, GDAP1, ANKRD36B, MBP, PTPN1, FRMD4A, TMLHE, HAUS1, SIDT1, OR13A1, NCK1, BCL2A1, FSTL4, NPHP4, USP9Y, PSMC2, STK3, RADX, TMTC1, C1QTNF3, XRCC4, CLEC4D, POLK, ALB, ADAM28, CCDC15, CNTLN, DNAH5, VSIG1, CD200R1, FUT8, CRY1, CD163, PGR, AKAP19, ELP1, PRIM2, GCN1, CXCR2, EPHB1, MEIKIN, ACTR3, SLC35F4, SMC4, PHGDH, MET, ARHGAP4, TNRC6A, CTIF, POC5, EXOC5, AKR1C1, CD96, USP42, NDUFS6, NXN, GBP2, NPIPB3, KLHDC4, LTF, RCVRN, THAP12, CAMK1G, SYT1, NARS2, STARD9, CSPP1, CDC42BPA, CLVS1, MTG1, AASS, UFD1, UQCRC2, IGHMBP2, COA8, UBN2, UTRN, NELL2, UGT2A2, TFPI2, TMEM163, KDM3A, RGL4, GPM6A, SERINC3, COL11A1, STXBP3, RANBP9, MAMLD1, INTS14, GPHRA, CMTR1, FBXO15, TMEM191C, NPIPB4, ZNF587, CD180, FLNB, ZP2, HIF1A, C1orf53, FAM114A1, IL1R1, KIR2DL4, SHMT1, PLEKHA4, RYK, TRIP4, GLYAT, RASGRF1, FSD1L, PIK3R4, CFAP70, CAMK1D, GINS1, AP1S2, CUL3, PAPLN, NRP1, SLC38A6, PAOX, NFATC3, XRN1, MCM9, PLD2, LARS2, ASXL2, NUP153, CSMD3, IQCB1, FSTL5, JAK1, USP53, TBCK, PCCB, MX1, ZNG1F, RGPD2, ARHGAP15, DIAPH2, FBXO9, SMYD3, CUL9, KPNB1, CES5A, CNOT4, G2E3, HECW1, MUC4, GABPA, NBPF15, STX12, PABPC1L, IL1RN, TDRD5, AGPAT3, DENND3, SSR1, CLNK, ABCB6, DMXL1, GORAB, SRD5A2, ACTN1, NCAM2, GPC5, BTRC, ALG8, SPAG9, MYCT1, CCNP, FGD3, PI4KA, PPP2R2A, SOCS6, DNAH6, RABGAP1L, SECISBP2L, NPIPA1, NXF3, TRPS1, PRKG2, TMEM123, MKS1, UBE2D2, GAK, TPTE2, ULK4, PPP1R1C, GIGYF2, PCNX2, SH2D4B, RASA3, FCRL5, UBE3A, PRMT7, ADAT2, TRAPPC9, BCAS3, AKR1C2, C1QTNF9B, SEC23IP, GDAP2, SRP68, C9, HIRA, KCNH8, ALMS1, POLR2C, UGGT1, DBR1, AEBP2, CDK16, PDLIM3, NEO1, NR4A3, CAMK2D, NME5, RPH3AL, MANBAL, RDH10, PLCG2, RCN2, MCTS1, GSTO1, PLEKHS1, VNN1, PDGFC, SYCP1, CHRNA2, GLDN, MRPS25
Column: 12864_2016_2800_MOESM1_ESM.xlsx-Table_S1-gene_name

Genes (280): XPNPEP1, PKMYT1, CPQ, HBP1, HSPA4, ING5, SLC29A1, WDR27, SNX5, NBDY, DHX16, RABGEF1, PIAS2, CD81, IMMP2L, TAF1B, CORT, PPP1R21, ROPN1, ZNF195, TBL1X, IQCF3, TSPAN12, RAP1A, ADIPOR1, PZP, DCAF16, SPOP, SSX2IP, CHMP7, ELOVL7, PILRB, NOMO3, NAA20, SIRAL2, MLLT10, DMAC2L, ANAPC1, GSTT2B, GTF2H2, UTP20, PRR4, ADA2, GRIA2, CEP57L1, ABCA5, ARMC9, ETV1, SH3YL1, SCAMP1, SNX31, CARM1, UTP6, CDC25B, BIVM-ERCC5, IFI44L, HM13, REV3L, RRAS2, ASPM, SPATS2, UPF3A, C10orf143, LOC389831, CD46, LOXL2, GPM6A, SCAMP5, SNCA, PIEZO1, CABP7, POLR2D, ROCK1, SLC66A2, CD300A, EIF4E, RNF166, SUPT20H, PLEKHA1, FANCL, AARD, SMN1, NOMO1, GSTT2, CENPS-CORT, TAS2R14, GSN, XRN2, TAB3, APIP, MTIF3, C9orf153, ZNG1B, MALT1, TAOK2, SYCP2, C1orf159, FAM193A, CLTC, TBCD, NCALD, TMEM17, CS, GRB10, STK10, AKT2, BORCS8-MEF2B, GDI2, STX17, FCHSD1, NPIPA1, CAPRIN2, CCDC7, TMEM184B, ARMCX4, NASP, CDK5RAP1, COL1A1, STK38, ZNF630, EGR2, EMC9, CEP44, ZNF117, URGCP-MRPS24, AQP12B, SBF1, KCTD13, NOMO2, SLC2A5, ACYP2, CLCN7, PDS5B, CMC2, EBP, APOO, HTT, ABCF3, CDK5RAP2, DTNA, LRRC39, CA5B, KCNJ15, ACAD11, WWP2, PON3, AQP12A, CLEC5A, ZNF558, SREK1IP1, ZNF83, PPP4R3B, CDKN1A, LPXN, CUL7, NXF2B, CYB5R4, CCDC90B, SUGP2, CASP7, ALS2, LRRC69, IARS1, TJP2, QTRT2, FBXW7, ADD1, PIGX, SDHAF2, COPB1, USP33, LPAR1, TOE1, CUL4A, DERL2, FAM111B, CCT3, DEFB119, SELL, ZNF320, SNAPC3, PSME4, AKR1C2, PON2, PDIA6, IL4R, GALK2, TSPAN7, ZNF563, HDAC3, GLOD4, NDUFAF6, CFAP44, EDRF1, ZNF334, SELENOO, ARHGAP28, EHMT2, ZNF559-ZNF177, VMP1, MOBP, HERC6, LTF, BIVM, CBS, MTHFD2L, ZNF789, PFN2, GTF3A, TTLL4, MAPK10, CCM2, CYP2B6, SP100, ATE1, ATP5F1A, R3HCC1L, MOK, GPR55, PRH1, ZNF177, CIZ1, KLRC1, VRK2, CAB39, DRICH1, EPHB6, EIF3C, DKK3, DNAH17, C12orf42, SMAD1, VPS8, SSBP2, MYO9A, SUPT3H, CC2D2B, ZNF224, ZNF706, NDUFB3, PRR11, PSMD9, URGCP, EDC3, MRM2, DCAF8L2, GABRE, EIF3CL, ARFGAP3, KCNK15, SLC25A17, WDR89, KANK1, KRABD4, MIPOL1, EED, CANX, ENGASE, CCT2, DSE, LDAF1, ANXA11, IFT88, MEF2B, TMEM219, ZMAT5, RDH13, HPS5, C12orf43, ACTR3C, HSD17B7, NACA, WDFY2, FAM204A, NXF2, SCRN3, ADAM18, WASHC1, SUSD3, SLC4A1AP
Column: 12864_2016_2800_MOESM8_ESM.xlsx-Table_S7-gene_name

Paper: PMC4908685
